Gene lists read by software from the paper's tables and supplementary files (Rummagene). Names were converted to human gene symbols, whatever the organism studied; row order is not kept.

Genes (1711): HNRNPLL LDB1 DBI PLTP DMXL2 SPARCL1 PPFIA4 BTBD8 KDM5C CRNKL1 TLN1 NEFL RAB3B GDPD2 USF2 MGMT FBXL15 TIAL1 C12orf75 NRP2 TCERG1 WAPL DMTN SDF4 SMARCAD1 ATXN3 PDE1B SRP9 ZMYM4 SHROOM2 CNPY4 POLR2I DIS3 SYN2 CDS1 FRAS1 TGM2 SNCB KIF5B INTS8 GTF3C3 ARHGAP17 SMARCA1 PXN SYN1 ISOC1 GALNT1 NID1 INTS6 SPOCK1 IVD ADGRL1 PKLR COLGALT1 PML PFAS XRN2 TP53BP1 MCM3 RNASEH2A ZNF536 CFDP1 RCOR1 FSTL5 HDGFL3 SMARCE1 IQGAP1 L1CAM MSI1 CRAT ELMO1 AKR1C1 CST3 CHAMP1 SDK2 GALM SYP FAH SBNO1 EPHB3 PCP4 SMUG1 DPH5 PAPSS1 COIL KANK2 NTRK2 YLPM1 TMED4 SUCLA2 CWC22 INPP5B VWA5A TFIP11 GON7 ZNF574 NIPBL NUP98 NCAM2 VTN NECAP2 PTBP3 THG1L PCDH1 CASK METTL3 CUTC SPON1 RAB3C PUS7 CIAO1 SYPL1 AHSG MAN2B1 LXN DPY19L1 EVI5L CDKN1B AURKB CACNA2D3 RPS6KA5 SP3 MAP2 TSLIG2 MSI2 LAMA4 RCBTB2 SDF2L1 ARID2 CROCC ANKRD13A RABGGTA PALM3 BROX HBM ADARB1 GABBR1 EZR CD276 ZRANB2 CRABP2 HDGF GUCY1A2 LANCL3 ARAF BID FNBP1 ZMYM3 GRM5 HSDL2 SERPINC1 TRIM25 ADGRL3 ITGA2 WDR6 INPP5A BPTF MCMBP NRXN3 SNX18 MDK RBM4B NHLRC2 SYNDIG1 ITGB4 LSM8 TRAF3 PLEC PLEKHA6 TRIP13 PCBP3 SEMA7A THOC7 TPM2 NUP205 RUSF1 ARL6IP5 SLC4A1AP JAM3 STK38 SYT2 MAD1L1 KCND2 CA4 IQSEC3 CNTNAP2 PBXIP1 INTS7 HDAC2 PRTFDC1 SLC4A2 TRIR SEZ6L2 PSIP1 EMILIN1 FBLL1 TUBG1 GNE C2CD4C PRPF6 NCALD CTSC PRNP FKBP5 GSN TMT1B TJP1 MPHOSPH6 GNAQ FLYWCH2 TARS3 CAMK2B IQGAP2 STAG1 AKR7A2 TOM1L1 ZNF24 TATDN1 MED1 TUBA1C MOSPD2 TTC19 SRSF6 NLN AKAP12 SLC6A5 RELN ACADS ALDOC SSU72 TOX4 LMNB2 SHISA6 RFC2 MAP1A DDX46 ARFIP1 ARHGEF17 PRDM8 RSRC2 MORC2 FMN2 ARL6IP4 TPMT SUPT6H SETD7 PLCD1 INTS2 TMCC1 DIDO1 PCOLCE MTSS2 SYNE2 ARID1B ABLIM1 ADAM17 PHPT1 MDC1 ASPH MAP1LC3A CD163 IRF2BPL NUP37 PCP2 PTPRO SNRPA1 AHDC1 RCAN3 DCP1A PSD2 SF3A2 CHD8 SRSF4 BTAF1 RNH1 CEP170B PICK1 ELAC2 COL12A1 FN3K ZNF207 TBL1XR1 RBBP7 UBTF USP48 TERF2IP SNAP25 SIRT1 ITGA7 NENF ASPA THOC2 QTRT2 ACSL4 DHX38 MTAP ITPR3 PCF11 PPP1R8 APOA1 DDX39A OAT SHMT2 NUP153 PHF6 NRM PHF2 CNNM2 NPC2 NISCH ATP2A3 PRUNE1 MAP6 GSE1 CHD7 MAGED2 LIN7A PGM5 CBFB ROCK1 OPTN KCNK1 ASAP2 ENO2 TIAM1 CACHD1 COL6A3 RAP1GAP PRKRA DPP7 PGM2L1 MAOA ALOX15 ATL3 SUN2 MADD ERCC2 AP3M2 HACE1 PAICS CRELD2 TSR1 ITGB1 RBM45 GTF2F2 L3HYPDH LRP8 MED15 AKR1A1 SLC17A6 EFTUD2 SLC39A6 SMC1A CACNA2D1 SYNE1 SPG21 PALLD SCG2 POU2F1 ALDH16A1 DDX18 ZCCHC3 SPTBN2 CRYZ UBE2L6 TAOK3 NGLY1 ATP6V0D1 CLIC4 PRPF3 TMEM35A PCM1 SRSF11 GRM4 SLC4A4 RAB37 SMAD1 PGAM2 SV2B NR2C2 TES WDHD1 PHF10 LRIG1 MTSS1 LRWD1 MVP PRPF19 DHX9 PLCD3 HNRNPH1 CPNE4 RBM12B GSTP1 EXOSC3 PDS5B RIDA STX1B PCDH9 SEZ6L CDK2 MBP PADI2 PRPF40A ARAP1 ERC2 EXOSC1 TENM3 HAX1 ZFAND1 MINPP1 PLXNB1 INPP4A NGFR NHEJ1 CLSTN3 PNN DOCK1 NUP160 MCM4 INPPL1 PLCL1 BRD8 LRFN1 FKBP7 PPP4R2 APRT POSTN CPQ GLTP GLT8D1 DNER TCOF1 GOT1 PRRT2 ZMYM2 WDR37 BRD9 APPL2 HINT2 MRC1 TST TMEM63C MGME1 SPPL2A KCND3 RRBP1 ENDOD1 INTS9 UBR5 RAB3A SERPINI1 AMPH TGFBI LUC7L CARMIL3 PENK SLC4A1 TPRG1L RBM42 NR3C1 CDC5L PPIF TUBB6 IQSEC1 ARHGEF1 ARHGAP18 CRTC3 BCL2L2-PABPN1 DCHS1 EXOSC10 GATAD2A PRCP TNIK GUCY1B1 LLGL1 MAG CASP7 PDLIM1 CBX8 CBS CRMP1 MCM5 HPF1 GATAD2B NRP1 HIP1R LIG1 CWC15 VASP PACSIN1 IGFBPL1 RPRD1B FAM169A PDE4B DACH1 GABRA3 FREM2 PRKG1 PHF21A MARK4 MBLAC2 PRKACA RBM4 DR1 SF3A1 ATP1A4 TRIM2 PCIF1 RBBP5 RPH3A NPTN DGKG WFS1 TANGO2 PGM3 NUDT5 VPS4B FCHO2 XRCC1 CHD4 NID2 CELF4 NEK9 SCAI PLP1 CNNM3 PAG1 PDS5A ARGLU1 GTF2I LGI2 ABCB11 CPSF7 POGLUT3 CAPN2 SMOC1 TCEAL5 SAT2 SLC25A4 FGG OXR1 CDC40 SHANK1 NSUN2 ZNF428 CA1 MTTP TMEM65 ECE1 PKIA ZNF460 ORC3 SFPQ RNGTT RCOR3 CRYL1 SYT9 HSPA12A SUPT16H UBE2I TNS3 PRICKLE2 TMOD3 BCHE ITPKA FHIT DAB2 HDGFL2 ATP2B3 LGALS3 DYNLT1 FAR1 BOP1 SMC2 ARRB2 LGALS3BP EXOSC9 SMPD4 MFAP1 DVL2 FAT2 SPAG1 MLC1 KHDC4 USP13 HTATSF1 NECTIN1 HLTF ARHGDIB CERS2 COX17 PDLIM3 HPDL TOM1 TXNDC5 TPBG SNW1 C8orf82 JPT2 WASF2 COL1A2 TMEM120A NHERF1 DOCK3 OSGEP IKBKG PRMT7 MMRN2 SH3KBP1 AGAP1 GYS1 LIMA1 ALDH18A1 VEZF1 C2CD2L LIG3 FRRS1L CGREF1 SDC3 LCP1 POLR2B SNRPD2 RCN2 AGL PCDHGA4 SNCG EFNB3 THOC6 HNRNPAB MCM2 HPCAL4 CSTF2 TMEM132E SERPINH1 NXF1 SEMA4D SERINC1 SCAF11 MAB21L1 ZNF521 NFIX ASCC3 PTK2B ILK RRM1 LUC7L3 OSBPL6 WLS MBD3 ITGA1 CADM2 EMG1 SLIT1 SETMAR FRY DDX43 NFIB PDE3A DDX42 VIM TMPO GJA1 AKAP1 INTS11 CCAR2 SREK1 GSTM2 RBBP6 LAS1L ABHD17B KCNIP4 SCRIB PLOD1 MED23 PPIL4 SAFB SLC27A1 AHCTF1 RPS6KA1 RTRAF TRMT61A SART1 CRADD PDE1C TCF4 FUBP1 SLC6A9 RASGRP2 P4HA1 TAF7 ARHGAP23 DENND4C SNRNP200 BICD1 PARN HEXIM1 THOC1 SF3B3 DICER1 ATP2A1 ZHX2 NXN LINGO1 RBM12 REEP2 SF1 PRPH ABHD14B GABRA6 MAZ WIZ CUEDC1 SHMT1 RUNDC3A PCNP GDAP1 HNRNPD DHTKD1 ZC3HAV1L TAOK2 ABCA8 CPNE3 GPN2 SLC32A1 NCOA5 MINDY2 DCLK1 PPFIA3 DHX15 SUPT5H DFFA RBM25 GLDC ZMYND8 SMARCD1 ZC3HC1 ALDH5A1 ZCCHC8 CCNK ANO6 TMEM201 TNPO1 CAMK2A FOXO3 SMARCC1 DARS2 HSPG2 UHRF1 BGN DDX17 MLH1 NDRG2 NOL4L INA TBC1D24 FEN1 TRMT2A BCL7C PCNA POLD1 FAAH NCBP1 THOC5 ABCB6 ACSL1 HADHA GABRG2 CNTN4 CBLN1 WDR7 SVIL DNAJC6 APIP TRIM3 SSRP1 PLCB3 GPC6 DES PLS3 HCFC1 EXOSC7 OAS2 VWF ACHE APOE MED8 GALK1 CD38 CHERP GTF3C1 NRXN2 DNMT3A CD99 DTNA DCN MROH1 FBXO41 NSF EIF4ENIF1 EPS8L2 PCDH10 PLEKHD1 AGAP2 CTCF SFXN5 ZNF629 NCOA7 EHMT2 BLVRB TUB BCAN EPB41 AUTS2 CDC42BPA ANXA3 SMCHD1 DAZAP1 PCBP4 SGCE SAMD4B AASS PCDH19 HBB SHANK2 NCAM1 EXOSC8 HAGH ACVR2A SIRT2 FMC1-LUC7L2 KDM1A MSN CNR1 CNOT7 A2M RALGAPA1 ASTN1 YES1 AKT2 ADCY1 WDR70 SMC3 NES ADAM22 INTS1 PTPRT PPP3CC PGAP1 NTM PRELP RCOR2 RUFY2 H6PD PRPF31 PPFIA2 ELMOD2 B3GALT6 PLD3 RNF40 DCAF1 NUP133 ACLY PKN2 PHF24 CACNA1B FRG1 IGF2BP2 DPF2 RALY GLYR1 CMTR1 CNOT11 TRA2A UNC45A DCTD GFRA1 PITPNM3 GGA2 HIRIP3 ITGA6 CPSF2 TRIM9 PQBP1 AMBP MBD1 EPS15 SLC12A4 PLXNA4 HM13 DCPS DPY30 SNRPC KLC4 PHYHD1 TYMS CARMIL1 ACSF2 SYNJ1 JMJD6 TPR ABLIM2 DTYMK AHNAK UAP1 PAM MED20 UGDH ILKAP CAMK2N1 SEMA6A PHF20L1 DOCK10 HEBP2 NCDN EGFR REM2 GABPA FUBP3 MTM1 TRIAP1 CNTN2 C11orf58 CREBBP CRKL HAPLN1 AFAP1L2 LRBA MYO6 CTBP2 TUBB4A CLEC2L BRD3 KCNJ6 DNAJC17 SF3B5 RAD21L1 SLC27A3 GTF2B PHF5A MIB1 SPART SCAF4 TRMT6 B3GLCT INPP5F SRSF5 NLRX1 BPGM PIGN S100A13 CGNL1 ADAP1 YWHAG UBE2E2 STAT2 GFAP PHAX TRAF6 ZNF358 ZNF423 TBC1D4 TSEN15 MRE11 DNAJA4 CTNNA1 RING1 MSH2 PTBP2 NUCLEOLIN HOOK1 RPRD2 RXRB PALM2AKAP2 NUDT14 NAP1L5 FBXO4 TRIM33 ABAT KCNJ3 COL5A1 DDX41 CMAS PAPOLA TRIM26 BOD1L1 HNRNPM FRMD4A ERAP1 FAM107B SIPA1L3 UNC119B ARHGEF33 PALS1 CD44 LEO1 FBXO2 XPA POGLUT2 PDCD4 BDH2 SMG8 PAX2 MEX3A HAT1 DDX23 RHOBTB3 HMGN5 CTSL CLIC1 CDR2L PLCH2 XKR7 MTA1 RBM10 BLTP3A RECQL RHOT2 ELOVL5 ELP4 KDM3B NAGLU ZNF830 PTS PPWD1 TBL3 KIAA0513 MTCL2 POGZ TRIM36 TRIP11 WRNIP1 NFKB1 GRM6 ATP1B2 AP3B1 LRCH1 PPP4R3A GABRB3 NUP93 NCOR1 EXOSC5 SCN2A WDR5 UBE2G2 SCRN2 CTNNBL1 ARHGAP39 ITPA SPTBN1 ITFG1 CNOT2 SF3B2 MYEF2 HK1 NCBP3 RAB3IP GNPNAT1 NUP88 RIF1 COA1 UNC13C EPHB1 PSAP ATPAF1 PCDHAC2 SEC24D SMARCA5 DDR1 ADNP LBR RFC4 MEIS2 BRD4 CACNA2D2 FABP3 GPKOW FGA PCDH17 COL6A1 LRP1 CCAR1 POLDIP3 RGCC CTDP1 LYZ FHIP2A PRP4K CDC73 UBXN4 APAF1 RNF2 SCAMP5 VSNL1 TNS1 U2AF2 HACD2 DDAH1 PCBD1 KIF5A COLEC12 FBXL20 UCHL1 CNN3 UQCRH HECW2 LGMN PHGDH DHRS7 CSTF1 MAU2 H2AZ1 SMC4 RWDD4 PAK3 XPO5 JUP AK2 GRID1 GBE1 LRFN5 PPM1H PSD3 ITPR1 CDK6 ACADVL APOOL AKAP8 CIZ1 OARD1 ELFN2 SERPING1 TRIM28 BCLAF1 CNTNAP5 NUMA1 SPOCK2 AK4 CD47 CLYBL NDRG4 SLC9A6 CD99L2 HNRNPR PSMG1 CSTF3 NASP SLC25A12 PECAM1 TENM1 ASH2L CAMK1 UBXN7 TBC1D1 SIPA1L2 DIRAS2 TRAPPC14 CUX1 ZBTB18 TMT1A S100A10 THYN1 SETDB1 GRIN1 LMNB1 TPPP3 PGAP4 PLXDC1 PRPF4 BCCIP SMAD4 RSF1 PSME2 CBARP CD93 FLNB PLD2 MPP7 THOC3 STOML2 MLLT1 TAB3 TOR1AIP2 ANPEP KAT7 SNAP91 PRKCB TAF4 ANK1 CRABP1 SCAF8 PDLIM4 LSAMP CRTAC1 FAM117B CREB1 TBC1D15 SNRPG RBM39 CPPED1 TUBGCP2 SORD NECAB2 PDZK1 GIT2 IRF2BP1 CLPTM1 ZHX3 MCC CHMP2B AQR DOCK11 ANXA1 CLTB ARID1A IQSEC2 ARL2BP PRKD1 SAP30BP BSN GAB1 DDX21 NCAPD2 ARHGEF10L CDK5 KIAA1549 VPS13C APOBEC2 POMGNT2 TAF6 FAT1 GMPS ATP9A TERF2 PREPL TUBGCP3 TOE1 CORO1B PRKAB2 PLCB1 GLCE SPTA1 FTO GTF3C4 UBASH3B MPP2 CPT1A NIBAN2 EXOSC6 TAF5 PTPRN2 EPB41L1 SERPINF2 NLGN2 CDKAL1 TAF10 ACSS3 APC2 F13A1 MAOB GNAZ FGD1 NOP9 MAL2 ENPP6 ERLIN1 SSNA1 ENO3 SNRPD3 ATF7IP COL6A2 CDKN2AIP FKBP10 ANXA2 ZNF768 TMCC3 SUMF2 SRCIN1 CAVIN2 STAG2 C1orf35 FAM171A1 NUP58 TOM1L2 SCAMP1 TPPP COL5A2 POLR1D KCTD8 LTA4H GOLGA4 CHL1 CPSF4 KIF1B MYLK RBM15 RTF1 POLD3 ADIRF ALS2 NRCAM EPS8 PVALB SIN3A TNC KHDRBS2 EPB41L2 ZC3H18 NCOA6 PARP1 EEF1A2 TENM2 HDAC3 DGKE SRRM2 LONRF2 COL18A1 ASIC1 LMAN1 CAVIN1 PDGFRB PRKDC ATP1B1 SNX30 RNF20 SHD NCK1 ERCC4 GDPD1 PPM1E GRK2 PC TRRAP PATZ1 HEPACAM MED16 MPDZ XAB2 FERMT2 MAGT1 MAP6D1 OTULIN DERA INTS13 QSOX2 VLDLR MYOF SPTB ARHGAP12 EBF3 KAT8 HNRNPH3 SNCA ACSL3 SCAPER CHDH PUF60 TARDBP GPX7 TRIM24 LPP CHGB DHCR24 VSTM2L RFC5 HSD11B2 XKR4 SPTAN1 THRAP3 CNTNAP1 NCAPG ACBD5 APLP2 VAMP1 ARK2N FAM50A IMPDH1 HMCES NTMT1 UNC13A DISP2 HADHB SRRT TRIP6 NBN CAPZA1 ATRX UTRN CA8 TOP2A NEGR1 ZBTB20 RANBP3 RIMOC1 SRSF1 TUBA4A NUP35 PPP1R14C UBE2Z GLCCI1 PGM2 KCNC1 SRSF9 CPSF1 SPARC DGKZ MED21 SLC1A3 CAMK2G ADD3 PAK4 CBX5 BCAS1 PHKA2 OBI1 VGF PDIA5 DGKH ARHGAP44 AUH RBM17 SRRM1 A1BG TSPAN6 NOS1 MDN1 PRKACB LDLR OXCT1 PTBP1 DNM1 TMEM9B PRKCE OLFM1 RGMB MCM7 SMARCC2 SORBS1 MPP3 EEFSEC HBZ PALD1 PCCA NT5C3B ARHGAP26 RIMS1 ATP6V0A1 NACC1 SUCLG2 RTN1 SART3 JAKMIP1 INTS4 EHMT1 PPP1R9A GPC2 GSTM3 IRF2BP2 CYGB DHPS ZMIZ1 ANP32B PTK7 RGS7 ALG2 CYB5R1 G3BP1 FSTL4 PLXNC1 STAT1 CAD GTF3C2 CNTN1 S100A16 HMBS YY1 BIN1 AK5 APEX1 GRM7 NUP214 SYT6 DIP2B LAMC1 SERPINA1 MVK RPRD1A SELENOO ACSS1 VDAC3 PCYT1A VAMP3 FLNA EP400 PCSK2 GALC SYNM PACS1 ANK3 MCF2L SGIP1 TASOR INTS3 SELENOH NELFB GLA PRUNE2 AP3B2 CD200 ANXA4 PBRM1 HNRNPUL1 CELSR3 ZNF609 UNC5C ERMN CAT GGH CASP2 GRM1 HNRNPA0 UBA2 MYO5A SALL2 NEFM STXBP1 STX2 CNRIP1 CASKIN1 NEUROD2 ERBIN CXXC1 ASF1A ABCC1 GALNS FKBP9 EXOSC4 DDAH2 ECM1 IWS1 GABRB1 DPP10 ITIH1 SLITRK2 ARL10 CADPS2 NUP210 ENG NEIL2 DHX16 TCEA1 SGF29 USP39 MED4 CBR1 PARVA ELAPOR2 ICA1L TF CACNB1 SOD1 GNB5 NAPG GMPR MCFD2 CNP PREX2 RANBP2 BTBD17 RGN RANBP1 GABBR2 SLC12A5 THUMPD1 TRIM67 SYT12 ARID4B NHP2 RCC2 MTREX PBX3 KIT MB21D2 GALNT16 PIPOX ANK2 CTR9 SHF AHCYL1 FLNC GIPC1 FKBP4 TAP1 PSMD10 ACIN1 NEFH NOL4 WAC ABLIM3 NUP107 ALKBH5 PCSK1N CMBL MOB1B SCD5 RFC1 ADGRB3 DPP6 CPSF6 QRICH1 NIBAN1 POLR2D ADAM11 SPRYD4 SMU1 ACTL6B ROGDI PLRG1 ZNF148 DCTPP1 GRM3 API5 GLRX5 RSBN1 PTGR3 YAP1 GAA CPT2 NFIA XRCC5 CTPS2 GRID2 PPP2R5B ACTL6A PHYHIPL DGKI TPRKB ALDH4A1 NONO PPM1F CCDC12 RPA2 SORBS3 SLC8A1 MSH6 ACBD7 ADGRB1 PRCC MECP2 NOSIP NUDT15 GCAT RFTN1 LANCL2 NRXN1 ATM ZNF787 DOHH SF3B6 IPO8 ARL5A KRI1 MAVS ERH XRCC4 LAMB2 APBA1 ASTN2 PLCB4 SON DAB2IP PDLIM5 ENDOG DNAJC9 GRID2IP FGFR3 SOX2 CTNNA3 TM7SF2 NT5DC3 PREX1 NT5C PRKCA SPATS2L EHD3 PITPNM1 PHF3 CYP27A1 ADI1 RIMS3 CEP76 ZYX PLPPR4 NAGA CLNS1A VAT1L PCDH7 IGF2BP3 SMPD3 PPHLN1 ATP8A1 GRIA4 RFTN2 ZNF384 EFHD2 ALDH1A2 LSM2 DNMT1 MYH14 PHC2 KCNIP2
Column: 41467_2023_39411_MOESM9_ESM.xlsx-Cerebellum_DEPs-Gene_name
Caption: (except V1) increased over development (Fig. 3B). By differential expression analysis, we identified 590, 44**6**  Supplementary Data 6

Genes (9): NES GGH HMGB2 MCM2 MCM6 MCM3 AARSD1 MCM7 MCM4
Column: 41467_2023_Article_39411.pdf-6-Unnamed_8

Genes (12): SLC32A1 SLC17A6 SLC7A14 CDS1 KCND2 HOXA5 CCDC184 SLC6A9 MCC KIF26B ME1 MAB21L1
Column: 41467_2023_Article_39411.pdf-9-GPRIN2

Genes (16): NGFR ENPP6 CTNNA3 TGFBI PGM5 ZIC2 DDX43 DAB2 ESRRG HEPH FSTL4 SCIN HSD11B2 ZNF423 RCN3 DES
Column: 41467_2023_Article_39411.pdf-9-Unnamed_0

Genes (10): ZNF423 ESRRG CEP76 ZNF536 INSM1 HSD11B2 CASP2 KLHL36 DAB2 BCHE
Column: 41467_2023_Article_39411.pdf-10-RCN3

Genes (15): APOBEC2 RCN3 ESRRG EPS8L2 CBLN3 PCP2 GRM6 CTNNA3 GABRA6 PDE3A SPAG1 GRID2IP ZIC2 MTRR RAB37
Column: 41467_2023_Article_39411.pdf-10-CDH15

Genes (12): MYT1L HSPA2 FLNC PDLIM3 CRACD CSK MACF1 PDIA3 DCX CDKN1B GNE ZBTB20
Column: 41467_2023_Article_39411.pdf-13-Unnamed_5

Genes (12): MAP1LC3A CPNE2 PYGB IGSF1 STAU2 BCAN ALDH1B1 STX12 NRXN2 LRP1 CAPS PLPPR3
Column: 41467_2023_Article_39411.pdf-13-Unnamed_6

Genes (12): PHF24 VSNL1 GNG3 RGS14 SEPTIN6 KALRN NCDN MAP2K1 KCTD16 FAAH ASTN1 MBLAC2
Column: 41467_2023_Article_39411.pdf-13-Unnamed_7

Genes (16): AMPD2 DPYSL2 INA CAD DPYSL5 DPYSL4 TUBG1 TUBA1B DPYSL3 TUBB4A TUBB TUBB6 TATDN1 VIM ALB TUBB3
Column: 41467_2023_Article_39411.pdf-19-C

Genes (10): MAST1 PAK2 DCLK1 CAMK2A EPHA4 DDR1 MAP2K1 PTK2 MAP2K4 CAMKV
Column: 41467_2023_Article_39411.pdf-19-Unnamed_4

Paper: PMC10317979 (part 2 of 2)
